Paper: PMC3699530
Gene lists read by software from the paper's tables and supplementary files (Rummagene). Names were converted to human gene symbols, whatever the organism studied; row order is not kept.

Column: pone.0068352.s005.xls-overlap_result-GeneID
Caption: but no significant differential splicing was detected. The detailed information is available in the **Table S4**  Comparison results between our study and a published dataset. (XLS)  Click here for additional data file
Genes (96): PACS2, PWWP3A, PI16, COL15A1, BRF1, LRPAP1, BCAR1, ARFGEF2, EIF3B, ATP13A1, WNT4, INTS1, NADK, BEND7, DIP2C, CARS2, KCNQ1, PTP4A3, STK17B, RASA3, MED28, TBC1D22A, IQGAP3, TOLLIP, OBSCN, PKD1, BTBD9, ZC3H7B, EPHA2, RBSN, PLXNA3, KAT2A, RGS12, KANK2, NACC2, LFNG, RABL6, HAGH, CREBBP, NOL4L, PIGG, CASZ1, AKT1, ACSF3, FOXK2, LAMP1, AGPAT3, SLC27A1, CLSTN1, KLHDC4, EMILIN2, MYO1C, ANKRD11, PTOV1, KLHL21, ARSD, PANK4, PPM1F, SYPL1, CPLX1, CTTN, ALDH4A1, RAB11FIP3, SDF4, RBM33, ADAP1, ZCCHC14, MGRN1, PCNT, THSD4, SS18L1, HDAC4, TSNARE1, GPC1, MAFK, HERC2, LTBP4, ADD1, MEGF6, ADGRD1, ARHGDIA, RAB35, RHBDF2, SBF1, TNFRSF4, GALNS, ZAP70, HDLBP, NPR1, LMF1, KAT2B, APCDD1, ABCA3, EXTL3, DNAJB6, SUN2

Column: pone.0068352.s005.xls-overlap_result-Gene_Name
Genes (95): ANKRD11, LMF1, EXTL3, EMILIN2, LFNG, EPHA2, LAMP1, CTTN, NOL4L, HDLBP, MGRN1, AGPAT3, APCDD1, KAT2A, FOXK2, BRF1, RBSN, CPLX1, HERC2, RBM33, ACSF3, SYPL1, ZAP70, MAFK, KANK2, ABCA3, IQGAP3, AKT1, HDAC4, DNAJB6, BEND7, STK17B, OBSCN, SDF4, CARS2, RHBDF2, PTP4A3, PI16, PPM1F, ALDH4A1, EIF3B, PLXNA3, SS18L1, BTBD9, RAB35, CLSTN1, NADK, MED28, SUN2, KLHL21, ATP13A1, ARFGEF2, MEGF6, RAB11FIP3, CREBBP, COL15A1, KLHDC4, PACS2, GALNS, TBC1D22A, LTBP4, KAT2B, RABL6, BCAR1, GPC1, PIGG, ADGRD1, TSNARE1, ZC3H7B, MYO1C, ADAP1, PCNT, WNT4, THSD4, ADD1, SBF1, PKD1, LRPAP1, KCNQ1, HAGH, ARSD, ARHGDIA, ZCCHC14, TOLLIP, CASZ1, DIP2C, RGS12, NPR1, RASA3, INTS1, PTOV1, TNFRSF4, NACC2, SLC27A1, PANK4

Column: pone.0068352.s004.xls-DE_DS_GenesWithNovelTrans-GeneID
Caption: are relevant to fibrogenesis. The detailed information is available in the Tables S2 and **S3**  Analysis results of differential expression and differential splicing of 35 genes with novel transcripts. (XLS)  Click here for additional data file
Genes (35): RILPL2, ANKS3, SYNJ2BP, IGSF8, TMEM63A, CIITA, CFB, ARAP1, SHANK3, RNF19B, WIPF2, TPM1, CMAS, CWF19L2, CDK10, LPCAT3, CAPN15, SLC38A10, IPO13, ARRB2, TMEM126B, PRRC2C, PRKAR1B, ANPEP, SIK3, G6PC3, GCN1, CMIP, NAPA, DRAM1, MYO10, SPNS1, SLC39A4, EPB41L3, ZZEF1

Column: pone.0068352.s004.xls-DE_DS_GenesWithNovelTrans-Gene_Name; pone.0068352.s004.xls-NovelTrans_FC-geneName
Genes (32): EPB41L3, NAPA, DRAM1, TMEM126B, PRKAR1B, ARRB2, TMEM63A, CMAS, MYO10, ANPEP, SPNS1, RNF19B, PRRC2C, CDK10, RILPL2, G6PC3, GCN1, SHANK3, IGSF8, IPO13, ZZEF1, CWF19L2, TPM1, ARAP1, CFB, CAPN15, SYNJ2BP, SLC38A10, ANKS3, CIITA, WIPF2, SIK3
